Paper: PMC7943858
Gene lists read by software from the paper's tables and supplementary files (Rummagene). Names were converted to human gene symbols, whatever the organism studied; row order is not kept.

Column: fonc-11-621992.nxml--Gene
Caption: the ddPCR and Cobas assays each had their respective deficiencies, which are described in **Table 2**  Detectable mutations by assayddPCREGFRALKALK FusionBRAFERBB2FGFR1METNRASKRASPIK3CARET FusionROS1 FusionTP53
Genes (10): ALK, BRAF, EGFR, ERBB2, FGFR1, KRAS, MET, NRAS, PIK3CA, TP53
